Paper: PMC6489577
Source: Rummagene, which extracts columns of genes from supplementary tables. Genes are given as human symbols even where the study used another organism, and not in the table's order.

Column: cmar-11-3187.nxml--Phenotype
Genes (5): CD4, CD8A, NCAM1, PDCD1, TNFRSF9
